Paper: PMC8346145
Source: Rummagene, which extracts columns of genes from supplementary tables. Genes are given as human symbols even where the study used another organism, and not in the table's order.

Column: ijerph-18-08230.nxml--Search_ID
Caption: The Medline search strategy can be found in **Table 1**  Medline SearchS1S2S3S4S5S6S7S8S9S10S11S12S13S14S15S16S17S18S19S20S21S22S23S24S25S26S27S28S29S30S31S32S33S34
Genes (19): FAU HTR1E PSMD1 RPS13 RPS15 RPS16 RPS17 RPS18 RPS19 RPS20 RPS21 RPS23 RPS24 RPS25 RPS26 RPS27 RPS28 RPS29 RPS5
